Paper: PMC2950308
Source: Rummagene, which extracts columns of genes from supplementary tables. Genes are given as human symbols even where the study used another organism, and not in the table's order.

Column: HGP2009-374312.nxml--Gene_symbol
Caption: so that the high-throughput TaqMan assays can be carried out on the TDLA array. **Table 4**  Fold changes (fc; log2 transformed) and q values (calculated using FDR) for the 21 candidate PD markers in WB of 95 SLE patients analyzed in the study. Data were generated from 95 SLE patients from both the initial study and the prospective study and 24 healthy controls using SAM and FDR in R (see Section 2). FDR = false discovery rate; SLE = systemic lupus erythematosus; SAM = significance analysis of microarrays; WB = whole bloodIFI27IFI6RSAD2IFI44IFI44LUSP18LY6EOAS1SIGLEC1ISG15IFIT1OAS3HERC5MX1LAMP3EPSTI1IFIT3OAS2RTP4PLSCR1DNAPTP6
Genes (21): IFIT3, OAS2, IFI44L, MX1, RSAD2, HERC5, IFIT1, IFI27, EPSTI1, PLSCR1, IFI44, USP18, OAS1, OAS3, IFI6, LY6E, LAMP3, ISG15, RTP4, SPATS2L, SIGLEC1
